Paper: PMC12170993
Gene lists read by software from the paper's tables and supplementary files (Rummagene). Names were converted to human gene symbols, whatever the organism studied; row order is not kept.

Column: jcav16p2537.nxml-Table_2-RBP_name
Genes (8): TERT, MAK16, POP1, CELF4, NUCLEOLIN, EZH2, MSI2, TDRD6
